Source: Rummagene, which extracts columns of genes from supplementary tables. Genes are given as human symbols even where the study used another organism, and not in the table's order.

Genes (650): FGR, PTX3, CCL18, ABCC4, STAT4, KLRG1, SEMA3A, BCL2L1, SMAD3, DPP9, TF, SFRP5, ENG, SNX9, FOXN1, VAV1, CYP3A5, HDAC4, NUDT6, CDKN1A, SGPL1, EGFL7, FCRL3, PPBP, CD33, UCN, CCL26, HLA-DMA, CSF2, TIMD4, CSF1, POMC, TGFB2, ARG2, TGFBR2, CLU, ABCC1, CD163, FGF7, OASL, PTPN7, FOXO3, GZMB, ENTPD1, MAPK9, PTPN2, ADRB2, ITCH, FOXO1, CRYAB, DAB2, TRPC1, TRPV1, LGALS14, NAPA, CDKN2A, CAT, RELA, VIP, REL, FMO2, IRX2, CRP, S1PR4, ABCA1, BAG6, CFLAR, RFX1, TEC, WNT5A, ARHGAP9, CD63, CD244, HLA-F, PGR, IL12RB2, LDHC, CALCA, STAT2, FKBP8, HPSE, NEDD4, FKBP3, LILRA3, GATA3, EP300, TNF, RHOA, DCT, CDX1, RB1, CRH, SERPINC1, TAB3, PPARD, IL23A, AKT1, CDK2, CCR4, PPARA, PLCG1, CSN3, LIF, CXCL8, EFNA1, SERP2, LTB, PTGS1, TRPC6, MECP2, EPCAM, SMPD1, ANGPT1, TXN, LPAR5, DPP4, AFP, FKBP11, CSN1S1, AICDA, MCL1, CD1D, TGFA, CTF1, SP5, SEMA7A, RAPGEF3, NFIA, ULBP1, KLRK1, AHCY, ERVFRD-1, PPARGC1A, NLRC3, CD9, PIN1, ARG1, TUFM, FPR3, ERVW-1, TGFB3, PZP, TPO, CDK9, CLDN2, ETV5, PTPN1, L1CAM, RAC2, IRF3, CORT, TNFSF4, VDR, SOD1, LILRB4, TBP, FOXA1, NR3C1, ANGPT2, HTR1B, IL4R, FOXP3, B3GAT1, CCL4, COX6B1, IL10RA, IDUA, LTB4R, PTGES3, ADGRE1, DBNL, CCL17, NPY, PSTPIP1, ADM, DGUOK, CAMP, SMAD2, GALNT7, IL27RA, STAB1, NLRP1, NT5E, TNFRSF8, CEBPA, ASGR2, LAIR1, PNPT1, CORO1A, HINT1, CLEC4C, HAVCR2, FKBP1A, C5, SIM2, PIPOX, TNR, NANOS2, IL2RA, CDKN1B, GRIP1, ADA, FYN, VDAC1, MS4A1, SLCO1B1, HDAC10, TNFRSF4, ATP6V0A2, KITLG, NFRKB, SIGLEC9, CD2, HSP90AA1, CYBB, PNP, C4A, CLEC2D, IMPDH2, CHUK, SYK, LILRB2, MUTYH, CNR2, FKBP5, CDK5RAP2, FN1, HDAC1, E2F2, TAB2, GEM, CHI3L1, LBP, CTSD, SST, SNRNP70, PDK1, PTK2, CRHR1, HOXA10, GBP1, CSF3, EIF2AK4, ELANE, ATF2, MAGEA3, IKBKB, INHBB, CHRNA1, TNFSF11, NMUR1, IMPDH1, ITGB3, NAGA, SEMA4D, TNFRSF11B, RCAN1, SLC29A2, IRF8, JAK2, CASP7, ST6GALNAC4, LAX1, BCL2, HOXA1, TNFRSF17, FGF2, ASGR1, EPOR, CIB1, PIK3CD, CD38, DTX1, PPIA, DHFR, GDF15, PFKFB3, STK16, S100A8, GDA, MYC, MBP, PGF, BCLAF1, TBX21, GAA, MTOR, S1PR1, NCOR1, CRTC1, MAF1, CNOT7, PRL, ARNT, LYN, LY75, MBL2, ITPR1, PDCD5, JUN, SIGLEC5, RARA, SEMA3C, TNFAIP3, ZFPM1, LILRB1, LGALS3, FGL2, TSHR, GNRH1, HSP90AB1, S100A11, HTR1A, SLAMF6, ANG, RHOH, ACTA1, ESR1, APOB, ID1, CCL25, CATSPER1, CABIN1, IFI30, FUT2, BAK1, SERPINB2, OGFR, ERV3-1, ATP6V0C, ABCG2, GPR68, C3AR1, PTGER1, ITK, ALOX12, EFNB2, IL5, NFATC2, PTPN11, NFATC1, VIPR1, PTPN22, FTL, SLCO1A2, PNOC, NRP1, MICB, CSN2, TRPM4, LGALS9, NOX4, HLA-E, CLEC4G, CNR1, TNFRSF1A, NFKBIA, FAP, CXCL10, SLC29A1, ULBP2, CD40LG, PTAFR, SCAP, FASLG, E2F7, TRAF3, CD36, FKBPL, PTGES, ADORA2B, AREG, CSF2RA, FHIT, TERT, C4B, ATP6AP1, CCL19, STAT6, PRKCA, IL2, SDC4, IRF2, PAEP, CD99, SRSF2, PIK3C3, EXOSC10, USH1C, GMDS, SPARC, PENK, RBL2, RELB, MAPK11, MC5R, ALDH1A2, BCL11B, HLA-A, SOD2, JAK3, FAAH, NOD2, ICAM5, PTPRJ, SIGLEC11, DGKZ, TNFRSF9, JAK1, KRAS, ADCYAP1, CD209, LIPA, TAT, HMGB1, IL7R, VEGFA, PPP2R2D, CA9, EIF4EBP1, NR4A1, GPNMB, NCOA3, PECAM1, SLPI, CBLB, TRAF6, CDK1, MAF, AR, HIF1A, PF4, VEGFC, TBXA2R, TNS1, MYB, RASSF4, ABCC2, TRPM7, CYP3A4, IRX3, ALOX5, GLS2, CD69, ATP2A2, CHEK1, EIF2AK3, PTPN3, DHODH, B2M, LGALS13, HDAC7, CD81, LCN2, SPNS2, ALOX15, IL1A, LAG3, PLEK, KCNN4, SREBF1, TNFRSF6B, CASP3, CD274, PAK1, SERPINA7, LGALS1, OPRD1, RAC1, CD28, ICAM1, IFNA1, FCGR2B, CD8A, XPC, CCL5, ALB, TSC22D3, CD48, ERO1A, HLA-DRA, GMPS, HLA-B, CCL20, CCL21, NAMPT, PTPRC, HOXA9, IFNAR1, AHR, CD47, AIF1, NPR1, KLRC1, CD5, CTLA4, IL23R, S1PR2, FKBP4, SIRPA, CXCL9, RASGRP1, RASA4, NR1H3, SIGLEC14, HLA-DRB1, IFI16, DDX4, EBI3, TNFRSF18, SMARCA2, PPIG, BECN1, CDC42, SYDE1, IFNG, PLAU, TTF1, CLEC6A, SMAD7, PGAP6, PDGFA, SP1, IL16, RASA2, PLA2G4A, CCL1, CTPS1, CTNNB1, NLRP3, STAT3, A2M, CASP8, TFCP2, GPBAR1, NFATC4, SMARCA4, AVPR1B, BAX, HSPE1, ETS1, MITF, TP53, ARRB2, CD27, ERAP2, STAT1, CST2, CALR, LGALS8, HTR2A, SERPINA1, PLA2G2D, TYK2, MUC6, TRAF1, TLR9, TGFB1, EOMES, PITX1, HDAC11, P2RX7, ESR2, PPARG, PIR, PTGS2, S100A4, IL1B, SIRT1, ADAR, PTGER4, NLRP12, FKBP1B, RYR1, TNC, SIGLEC7, LTF, C1S, SRC, HMOX1, NOD1, CDX2, HAVCR1, SMOX, BCL2A1, LNPEP, CD4, PTEN, LAIR2, NCOA1, CX3CL1, C5AR1, NANOG, CCL2, CDC25A, REN, MAPK3, DOCK2, CD22, DEFB103B, IL4I1, GCG, RECQL, IRF4, ACTL7B, IFNB1, NTN1, MCM7, CIITA, ITGB2, CBS, TYROBP, HLA-G, ACOX1, FAS, NGF, ADORA2A, CAV1, LGALS7, ZNF366, CLEC12B, FSTL1, MAPK14, ITIH4, AIRE, OPRM1, GABPA, AGT, TNFRSF14, ALOX15B, CXCL16, LCK, SPIB, GPR15, CD7, S100A1, TNFAIP6, ATP2B4, DPP8, FKBP10, LCP1, XCL1, IFNA2, SPP1, RAMP1, CLEC1A, SEC13, PIP, CD40, MRC1
Column: bax094_supp_st_2.xlsx-Protein_class_analysis-Supplementary_Table_S2_Protein_class_analysis_of_the_human_immunosuppression_genes_using_PANTHER
Caption: molecule, nucleic acid binding, hydrolase, defense/immunity protein and transcription factors, receptor, etc. (Figure 3A, **Supplementary Table S2**)  Click here for additional data file

Paper: PMC7243927
